Paper: PMC9609190
Source: Rummagene, which extracts columns of genes from supplementary tables. Genes are given as human symbols even where the study used another organism, and not in the table's order.

Column: 13075_2022_2934_MOESM6_ESM.docx-0-Th1_Th17
Caption: were treated with bDMARDs, the blood samples were taken at baseline (guselkumab: n = **1**)  Additional file 6: Supplementary Table S1. Flow cytometry antibody panels used in this study
Genes (5): CCR6, CD38, CD4, CD8A, CXCR3

Column: 13075_2022_2934_MOESM6_ESM.docx-0-Tfh
Caption: were treated with bDMARDs, the blood samples were taken at baseline (guselkumab: n = **1**)  Additional file 6: Supplementary Table S1. Flow cytometry antibody panels used in this study
Genes (7): CCR6, CD28, CD4, CD69, CXCR3, CXCR5, ICOS
